Paper: PMC10104878 (part 35 of 99)
Source: Rummagene, which extracts columns of genes from supplementary tables. Genes are given as human symbols even where the study used another organism, and not in the table's order.

Column: 41419_2023_5788_MOESM3_ESM.txt--Unnamed_146
Caption: on five independent GBM expression datasets for all the human TFs [33] (Supplementary Table **S2**)  Supplementary Table S2
Genes (777): RABGEF1 TMEM119 PTK2B TRMT61A HAUS5 RHBDD3 SNAPC2 HES2 YIPF6 NCF4 LIMS2 CYP2A7 SLC17A4 PLXNA3 BSG SPRY4 SLC29A4 KISS1R IFNGR2 UMOD RGS19 CTNND1 ATG14 N4BP2 TRIM52 ZWINT TCIM STX11 ZNF319 ATP5F1B SMAD2 CPSF3 PLEKHB2 NUDCD2 COPZ2 IMPDH2 SF3A1 SERPINI1 ST6GALNAC4 ZNF184 CLEC10A TRIM15 CNNM3 CTU2 PCYT1B PATZ1 TUBD1 MYO3B IRF9 VPS54 MYOM2 ANXA1 MARVELD2 BRD7 DDX51 CEP250 SEMA6A TRIP10 LIMK1 NUDC MLLT1 ZFP1 PMCH TSNARE1 GZMM LILRA1 PARP11 ZDHHC22 LMO2 GNPAT DDX54 STK24 ACP3 MCM3AP GLT8D1 NAA35 RAB11FIP3 ITGA5 DR1 CFAP91 PPIB MSH6 AKAP12 MAGEB3 RPS6KA6 ZNF501 CPNE9 CEP164 SLC6A5 SERP2 WNK2 NPHP3 NOCT TAPBPL ZNF711 DEGS2 PDCD2L CEP44 TLE4 GNAI2 LIMD2 CCT2 ABCC6 MTMR4 MRGBP CCDC186 COL7A1 CEACAM1 TGIF1 RDH14 IL22RA1 PSD4 MBD5 PSMA5 ACTL8 ZNF696 SCGB2A1 RFPL3 C4orf46 ZNF23 TAB3 SCAMP4 ALDOB NDRG2 ZNF280A TRIM33 OR1A1 KYAT1 LBX1 PRRG3 CD2AP MORC2 GLG1 HMG20A EPYC CKMT2 KCTD1 CLPS EPCAM ATOSA DTX3 AMN1 SFPQ SET MMP16 GTF2F1 SEC23B HMGB1 HNRNPD USP28 UBXN7 APPBP2 SASS6 JHY CLCNKB DBF4 RXFP3 GATA1 STAMBP ZNF524 EXOC7 TMEM131L GIMAP8 PLXNB1 THRAP3 PHLDA2 EPB41L4A TBATA VEZF1 PIP5KL1 FOXN4 PDCD4 ARMC5 MOS KCTD15 SIAH1 HNRNPUL1 NDUFV1 TSGA13 CDK8 TLCD3B ARL1 ALDH3B2 PYGO1 GPR156 ZNF507 ZNF606 PHLPP1 MACROH2A1 USP21 ZYX TBL2 MIMS1 FURIN TNS1 DGCR2 ANXA7 CTRL POLQ EMD YEATS2 CCDC82 MARCKS NR2F1 HOXD13 ZNF678 ITIH3 HLTF EVI2B HYDIN PRPF8 JDP2 LRRN1 HLA-DMB TAS2R1 GFRA3 MINK1 CCDC150 DAAM2 LIX1 CLN3 COL20A1 HIP1 IGF2 COL1A2 KIF2A TM4SF5 ACADM DECR2 PIK3IP1 NOX1 C1orf53 DEPDC1B LTN1 AGPAT4 TASOR2 ZCCHC18 MAP4K3 HNRNPUL2 U2AF1 REG1A PLGRKT KDM2B MYH4 TP53I11 SEC14L1 INTS2 PTPN18 WNT3 GIP SNRPA1 RNF19B ANKRD46 CCN2 TIGD7 STOML3 TBP ARID2 ARHGAP33 UPK1A RAB11FIP2 TCAP STAG2 HTR7 POLD4 RNASE4 ARAP2 DAGLA MUSK HID1 MYOM3 MAP2K2 SLC45A2 ZNF783 BRD8 F2 MRPL57 AP2M1 HIRIP3 UFSP1 ZNF407 VSIG4 NKX2-8 CRYBB3 HERC4 HOXC11 LCN15 BUB1 MTSS1 PTGFRN FAM187B ZNF521 RINT1 OR1J2 GNB3 KCNH4 ANXA13 RUSF1 ZNF43 DNAH9 ASPRV1 PSG8 INVS GFRA4 EPN3 KLK10 PPY ERI3 SH3GLB2 NFX1 NMUR1 ILK CEACAM7 DDX24 LRFN5 E2F8 ACTR3 MPHOSPH8 CRMP1 ETV3 GPR161 WIPF2 PPP2R1A EVPL RASSF1 DMRT1 TRIP13 STXBP1 SCP2D1 CEBPG KEL GP9 ZNF444 PEX12 CTNS PHF20L1 ADIRF TP73 TYRP1 KCNJ12 MAP3K9 TMIE CCDC40 TARBP2 HUWE1 CHGB TRMT6 CABP5 ALG3 EPHA1 ATP5MJ ANO6 BACH1 HNRNPM ZFP36L1 PTER EGFR ARFGAP2 SPTAN1 KIF1A NFRKB FUZ CCDC87 ELOC DMBT1 CHFR TAF15 SRR FGD2 ZNF585A SNCG TAFA1 AFP CRYM POU2F2 HOXB1 DUOXA2 CXCR3 GP2 ATP7A ZNF747 SDC3 PELO PAX3 KLK13 CREBZF UBE2H PSRC1 SPEF1 CBLL2 TAOK2 DNA2 PRXL2C RGS14 SLC22A14 CACNA2D3 NSD3 CSNK1G1 MEIS2 STAP2 KANSL1L EXOC8 SACM1L RARA PARD3 GTF3C1 CRYGA GTF2I RPS6KA3 CYREN LCN1 ZNF92 ZFY DUOX1 ABCD2 ERF ENPEP LDB3 ITIH1 CD320 NFAT5 PA2G4 WASF2 ACAA1 PLCB1 TRIM3 ABAT PCDHGC3 KCNN1 ZNF260 A4GNT BRD10 PLOD1 ZNF746 MROH2B TCERG1 NCAM1 SLC25A34 CARD14 OR11A1 CHRNB2 NHLH1 ANXA2 PCNX1 MBTD1 YIPF4 PCNX2 ZNF177 SORBS1 MFHAS1 PRR3 LYPD3 SYNE4 TTC31 SIN3B FAM171A2 PKP1 ZNF574 PDCD1 POGLUT3 KLHL25 ZNF71 GALNT2 KIF21A RAB30 RAB5A ZNF595 RBM10 KLK3 MSX1 RBM12B PLA2G12A RNF4 HYPK HACL2 NEK6 SRSF11 CAMLG RRN3 ADGRL2 COX15 TLL2 RSBN1L MBP TMEM39A GPX1 CAMTA1 CXCL16 ECE1 TNR MAFK SACK1E CIDEC CPQ DXO IL15RA TRPM5 DHRS12 SLC38A10 ALPI CDK2 TJP1 EPHX1 MFSD1 TSLIG2 RIMKLB WWC1 CASC3 ZNRF3 TMEM102 CTNNA3 UHRF1 TGFBI PKMYT1 WDSUB1 TRAM1 KCTD5 CARMIL2 SAP130 USP8 SIL1 LYL1 GMDS HAAO ID4 LRP10 IGFBP2 INTS8 ARHGAP27 TC2N PSMA3 GRAP SP100 ADGRF1 ZBTB17 FADD GPALPP1 HBP1 GFER CTDP1 FTL FUT5 FKTN ZNF227 SPEM2 NADSYN1 PRKDC SHISA5 ARAP1 DDX21 HOXD12 CCNB2 DNM1L CXCR2 EFR3B CLIC4 LRIG2 SACK1A ZNF142 RRH TRPM8 LRRTM2 FRMD5 AHCTF1 RAB5B FUT3 SUPT3H ZNF775 GALNT5 FBXL18 CLEC16A PRSS21 VAC14 SAMD4B SRRM1 HSPB8 RFC4 PYGO2 TTLL10 HNRNPU EDN2 IL17B PUS7L SULF1 DKK2 CACNG2 NEK11 ICAM3 BRD4 MAST2 SLC1A1 CDC42EP1 LIME1 GPR17 ART5 HMGN4 EPSTI1 BORCS6 KCNQ4 LAMTOR2 GJB6 CDC14B SOX8 SUPT5H ZFP37 SLC50A1 UBQLN1 LETM1 CYP2U1 RIPPLY2 DHX29 GUCA2A SSTR4 ZNF773 CPEB3 OLR1 ARK2C B3GNT4 RAPGEF4 SERPINA4 PPCS DDC CD1C NKTR STARD10 SCAF4 NEUROG3 PRR14 CEP192 RHOV CMTR2 SEMA6B NDP GZMH YIPF5 FEV ARHGEF19 SUPT16H BPTF CA13 CNR1 LIN37 CKAP2 DNAJC18 RANBP3 SLC30A4 FAR2 RSRC2 OVOL1 MAZ C20orf141 ERP29 EIF3L NEB PTGER3 ZNF10 SMCHD1 GLTPD2 ARHGAP26 PLG TGIF2 CLK3 SLC22A23 CHST13 EHMT2 KRT71 FERMT1 DHX9 TMEM63C NAP1L4 SF3B1 EXOSC2 CEBPZ C1QTNF4 RFXAP EPRS1 DYNC2I1 ZFYVE27 MED11 TIA1 DNAH1 SLC30A8 HK2 SEMA4F EHMT1 RALGDS CARD6 COPG1 CD209 PEX10 ZNF296 RO60 ZNF275 TMEM174 GABBR1 SPHK2 CBX1 DPYD PLIN2 ABCB6 MYH3 P4HA1 FAM76B SERPINB13 ABO ZDHHC8 ZBTB24 SIGLEC8 KLF9 EPPK1 ZFYVE9 BARX2 CXCR5 APOL1 ORC3 PTGR1 UQCRB YY1 NEU3 CT55 CSH2 NAT8 TRPC3 TMEM53 KRIT1 SACS GKAP1 GRPR CBX8 H1-7 ZNF419 LCN8 NRL SLC25A13 GPRIN1 SMARCA5 NKAP SPDEF TPSAB1 MTCH2 CTSG ADAM22 BLZF1 FSTL1 CCDC106 SAP30L NPRL3 PKNOX1 UCN3 GNRH2 ADAM11 RALBP1 IFT81 RAPGEF2 SLC30A9 FLRT3 BRPF1 SREBF2 SAMD10 ANGPT4 ZNF625 PBRM1 KDELR2 CLEC5A HOOK3 GNG5 HGD LAMP3 PLSCR3 ALKBH1 RPRD1A GOLM1 TSPAN1 HILPDA RFT1 DPP4 ZHX2

Column: 41419_2023_5788_MOESM3_ESM.txt--Unnamed_147
Caption: on five independent GBM expression datasets for all the human TFs [33] (Supplementary Table **S2**)  Supplementary Table S2
Genes (772): DIMT1 GPX7 LRCH4 GPR20 DIAPH3 PRR12 HK2 GPR82 EAPP SMARCA5 TOPORS FAM241B TWF2 STARD10 SLC22A2 CREB5 SZRD1 CPSF2 AHI1 ZNF91 PDS5B ZC3H3 C10orf67 VPS13C NOAZFP AP1S2 STOX2 ARPC5 RBMX2 CCNP CAPN15 CER1 NRIP1 POLI TCEAL9 KRT2 PRUNE1 SETBP1 KLK2 PAX4 VIPR2 TCERG1 PANK2 SF3A2 SRRM2 ANKRD26 BORCS6 TBC1D30 DNAJB5 IRF2 ZDHHC22 BAZ2B LSM5 ZNF784 IRS2 NFKB2 C3orf70 VGLL4 UQCC1 RBPJL ZFAND3 CTDSPL TIMM8A IRAK1BP1 PRKCA SLC39A14 HS3ST6 CLC TMEM151B IMPDH2 FGF2 CDK4 NSUN6 ARC FXYD1 SDC1 CNOT3 AP1G1 CLCN7 AVPR1A BIRC5 TAS2R1 EYA3 SRSF3 PRSS33 TRIB1 TBX1 XRCC3 FNDC8 KRT19 SLC7A9 EP300 MED17 FOXJ2 RANBP3 COL11A2 NFKB1 SPNS3 AKR7A3 EXOC3L1 PTPN7 PRKCB RNF149 TPSG1 UBXN2A DNAJB4 PIWIL2 PKP2 FETUB PODNL1 PRDM8 EVI5L SALL1 ARRDC3 GABRA1 CACNA1A ALMS1 CUL4B DENR NCBP1 ARK2C TSGA13 PHYHIPL DHX30 FAM107A TTC27 UNC45A ZNF510 SCGB1A1 EZH2 ZNF579 TCAF1 THBD TMEM14A KLHDC4 CYP4F2 FUT7 ZNF37A YIF1B ETAA1 RPUSD1 HNRNPA2B1 STAP1 ARL2BP DNAI2 MADCAM1 NR6A1 P2RX1 RALB MAGEH1 COL4A2 KCNN4 PYM1 DCST2 NRG2 RP9 ZNF660 GPRC5C ARF3 UCN3 CATSPERG ACACB SGMS1 TNFAIP3 EWSR1 PRDX5 ANKZF1 VN1R1 DHRS12 IGFBP2 GIGYF2 WFIKKN1 KCNK5 ZNF112 ARID2 SNW1 OTUD5 COXFA4L2 CAMSAP1 CUL2 EML5 NF1 NEUROD4 SERPINB13 BRAP BTBD2 FAM221A TBX10 SERPINA11 HDAC5 TAF2 LRRC75A PMS1 BMP8A MC2R GPR87 LLGL1 MMP11 ARHGEF17 ZNF10 MEGF9 NPFF MEGF8 CMTM3 CABP4 PF4V1 KIZ ASCL1 GPHB5 ALDOB GOLGB1 EIF1AX MASP2 ZNF627 RSL24D1 GPR183 ILF3 MYO5C RARG IRF9 RPS6KA5 WDR37 CSNK1G2 GTF2A1 CD14 MPO RBM42 DEFB118 CARD16 ZC3H18 CS ADM2 COQ2 RIPK2 ANKRD18A ARID4B GNB2 ADAMTS9 PTTG1 SENP6 RARB TBC1D9B PIK3R2 EPRS1 CNNM3 ANO9 TRIM14 MCM3AP SERPINH1 TRIM40 XPNPEP2 CCDC142 OXER1 LGALS4 LRRC58 AHR ZNF100 CILP2 RAB11FIP5 ZNF74 ZNF83 SPRING1 NFIB SNTA1 XRCC5 MAPK8 CYP11B1 KCNJ5 DVL2 PRDX6 PLIN5 CACNA1H OSBPL7 KCNH3 TTC36 PCDH9 SLC34A1 FBXO34 TADA2A ITPA CCIN ZNF350 ACBD4 TMEM47 KCNC2 LIPT1 SEC24A ZNF200 UIMC1 SPACA7 CEP70 AZIN1 PDXDC1 IMPDH1 SOX2 ATP13A4 TFAP2A PHETA1 KCNE1 DCAF7 TRPM4 PLEKHN1 SLURP1 MGAT3 SSR1 EFS ARL6 KLHL17 ZFP37 LRRTM3 EIF1 PPP6R3 RNF216 COL7A1 ELK4 HMGN3 XKR6 RND3 BPIFB6 NUTM1 ANXA7 CCKAR DNAH3 RHEBL1 UBOX5 BICRA GIPR ZNF626 LAMB2 GPR161 CSRNP3 PPP1CA GRM8 OLR1 MARVELD2 C8orf76 COX20 CTSA CCDC70 LHB FGFRL1 ALDH1A1 ZBTB18 SUZ12 SFRP4 PBX1 APOBEC2 NKX2-3 MMAB FMO1 ATP9A INSL3 EMSY KIF12 AP5S1 GP9 HBZ MISP RBM4B MYO9A CAPN7 RBM33 TRUB1 MAP2K7 UBALD1 OR2B6 COLGALT1 PPP3CC DNAJC3 HPX ALPG PKP1 LUZP2 ACY3 FUCA1 BMP4 SLC28A1 NME4 ERF GFRA4 TRIM2 IVNS1ABP C10orf88 CASP1 TCF25 PTH2 TPM2 TSNARE1 GPATCH4 ZNF347 MARK2 NMBR GAS2L3 CLN6 MTHFR RNF2 NOTCH1 CEACAM21 ZNF324B S100A3 CCAR1 PDXP C3orf62 GJA10 SMTNL1 SPATA9 COX11 SLC5A5 R3HDML ANKIB1 STARD13 NVL CACNG8 FASN CRX GZMK ACAA2 BPIFA2 TTC3 BRD7 OTP CUBN MZF1 CBX2 SCN3A USP22 SHPRH CPEB3 RCE1 COL20A1 CPLX2 UPK1B RAE1 SLC15A3 HDAC11 THADA SFXN5 TMEFF2 SRSF1 LZTS1 DTYMK ARAF VBP1 OR1D2 CTBP2 TRIR DCAF13 C8orf74 CD151 ELAVL1 LRRC18 RAC1 PFKL TRMT10C PTS ZNF678 TEC AOC2 HOXB1 ABCB11 EDRF1 TCF12 SLC34A3 GPR135 FKBP11 ZNF664 CNGA3 ZNF670 SLC22A7 MLYCD RECK MSLN CDC42SE2 ZNF649 PHF21B LTAP1 CHD1 DDX27 ZNF783 CYFIP1 DCLK2 HAUS4 ISL1 OPHN1 ARF4 TMEM190 SYT11 GNL1 ZNF285 ZNF75D GALNT17 JOSD2 ATP5F1B POLR2E IRF4 NET1 GJA5 ARHGEF7 MFHAS1 ING1 NAE1 CLU MLXIPL MED12 SIN3A ZNF124 LUC7L3 EIPR1 TMEM43 ZNF518A F2R ZNF345 ERCC8 BSND ZNF16 LRRC25 HUS1B ADAM29 SMCHD1 S100A14 TSPYL4 SMARCB1 ZNF622 COL3A1 GFAP NCAM1 LCN1 UBE2E1 RSPO2 ZNF175 RSPH6A PIK3CD GUCY2F YY1 AP1M2 GPR21 ART3 KNL1 ACADS TNIP2 PHKB TYW5 SERPINA7 VN1R2 SLC26A11 KIAA1586 CTDSP2 BRF1 CPNE2 USP42 MYO3B KLK1 DUS2 ZFPM1 PCYT2 NPPB AMMECR1L HSD17B11 ADRB3 COL4A3 AKR1A1 MAT1A SLC9A3 STKLD1 CLK3 PLEK2 MTHFD2 ERCC6 SNX31 RBBP7 GRIA2 HAS1 IGFBP4 NUP153 PFKFB3 CEACAM3 NARS2 MYNN AVL9 PAK2 N4BP2L2 RFXAP TAF4B OTOF P4HB TCF3 CSMD3 SMCO4 CEP76 SLC8B1 ZFP28 SEC31A CSF2 PRRT2 RO60 FMN2 ZNF189 KRT12 PSPH SLC25A36 SRRM1 ZFHX4 NFKBIL1 APAF1 PHOX2B LIMK1 DEFB1 TTC33 SMAD9 GPM6A HACD4 SLC26A1 INSYN2A ZNF710 GLT1D1 DKKL1 NDOR1 ZMYM6 TGFBRAP1 AARS2 ABCC5 TRIM15 SH3BP5L LAMC2 LIPE ZNF398 DONSON SDK2 TCIRG1 TBL1Y CLIP1 RHAG CORO1A PROKR2 CABLES1 HNRNPF GANAB GNG8 NABP1 ELAC1 DUSP8 MUTYH GMEB2 TMEM161B NPM2 SS18L1 IL36R OSBPL1A LRRC74A TAFA2 SERHL2 ADAMTS6 KHDC4 FER HPS4 SUPT6H VWCE CCDC124 HAUS3 ZNF14 FAM181B STARD3 GFM1 VAPA SUPT20H ZNF709 PGRMC1 PATZ1 GZF1 GRK1 MBD2 DTX3 PPM1K RMND5A HEXB DLGAP2 EIF4EBP1 GNL3L ZNF540 CCDC9 NHLH2 CTDNEP1 FASTKD3 GPR12 RPL22 PRKCSH RASA2 STK36 PRPSAP1 ZSCAN16 EFNA5 SLC25A16 PER3 SMURF2 IL10RA DUSP10 MID1 KIF2A ASNSD1 WAS FOXC2 LSM14A PRDM2 REL SUPT16H ADAT1 NDNF PTGR3 RAB14 TGFBI PSG11 TADA3 MID1IP1 CACNA1F CRYGA DNAI4 LMNTD2 CENPA ZNF324 MAPK14 MRPL28 P2RX6 SPTB CPQ WDHD1 NMUR1 NRDC TIGD1 TNFSF8 TBX5 BRD2 NCR3 DENND2D IDH3G PC RNF39 SEMA3F SLC24A1 TCEA1 PRELID3B HS3ST3B1 MYL1 KLK13 RAPGEF6 GNPAT NUCKS1 FRMD4B PLP2 KEAP1 WFDC10B AFF3 FMO5 CCNT1 LAG3 CASP6 ZSCAN26 C1GALT1C1 ALAD MEF2B RHOT2 PYDC1 MAPRE1 CLDN5 IFIT2 NCAPH CFAP61 UBA5 PRDM11 GCGR SIM1 RIF1 FNDC3B

Column: 41419_2023_5788_MOESM3_ESM.txt--Unnamed_148
Caption: on five independent GBM expression datasets for all the human TFs [33] (Supplementary Table **S2**)  Supplementary Table S2
Genes (776): DYNLT3 SCPEP1 SLITRK2 RNF38 ADNP HDAC5 FXR2 CSNK1E MC2R MTUS2 ZNF140 HMGCLL1 WHAMM FLRT1 PHPT1 GABRP MYOD1 SPTY2D1 BLTP3A CSNK1A1 TIMM10B TAF3 H2AP TTI1 CELF2 PCSK5 UHMK1 ZNF547 ZC3H12A EPN1 ATF2 ADARB2 DNMT3A KMT5B DEF6 ZNF302 CREB3L4 RHOB PLP1 ZNF615 NEMP1 STOML1 OSBPL7 RGS22 LUZP2 TSTD2 NFKBIZ OR2H2 STRIP1 CDK3 DHX33 SEMA4B JAG1 THAP2 ABCD4 FHL1 S100A4 ERCC2 GFRA1 BSPRY CRYBB3 SRGAP2C TFAM PHACTR1 WDR5B SUFU CTAGE1 GPR20 DNASE1L2 CNOT6 SEC14L4 WDTC1 SNX9 KLK5 GBA2 HOXB1 TRIM38 CYTIP SPMIP5 VCF2 TANK RYK POLD2 E4F1 GPR19 RHAG MSRB1 COL4A1 KEL STK40 DND1 SMG1 SFSWAP KLHL32 C1QL2 SPAST MED16 FLYWCH2 SCAP ZNF462 CETP ARID4A PPP1R10 HNRNPD TMEM209 GINS1 KLK1 ITGB3 EHD3 TYK2 LRRC3B ZNF177 STAT5B INO80E KCNH4 TBC1D12 GNG13 TUBGCP2 SP2 ZNF384 PYM1 GTSF1L SERTAD1 ELFN2 GJC2 IL13RA1 SHC2 PTX3 KDM4B MYOF CAPN1 NOTCH1 MISP ALOX12 PALB2 MSL2 GJA3 NRL KARS1 DHX40 ZNF10 PEX1 SON XKR8 CNN3 ZNF208 MUC3B RAB27A RIMBP2 QKI TMEM106A HACE1 MEX3D GPR21 PPM1A DHCR7 GPATCH11 CAPRIN1 TAC4 TBC1D10C GPT IL23R AGTR1 ARHGEF1 LRP6 FUT1 ZNF497 TMIGD2 SNX5 ASB14 TERF1 ZNF235 POLH ZNF610 MSX2 PI4K2B DDA1 ARHGEF12 CYP27C1 SRSF8 OXNAD1 TIMP1 SLC34A3 CLEC4G U2AF2 TRIAP1 TCL1A USP20 ADAMTSL2 TSPOAP1 ZNF703 TLE1 TPRA1 ITGA9 CCIN SLC22A12 KDM4A CRYGC ITGA6 IFT22 TIGD1 TFAP4 SIX1 ETF1 HNRNPA2B1 MISO1 BPNT2 DTX3L RASGEF1A GLMP CCL24 SWAP70 NKG7 CHIT1 GTPBP2 KIZ TUBGCP3 NEK1 ZNF587 RREB1 CTRL CCT8L2 ZBTB20 ABHD2 CHST5 ZBTB49 SIGIRR TLN1 PNPO NUDT21 C14orf180 MTF2 MPPED1 CITED1 FBXO5 MYOG ZSCAN21 P3H4 HTR1B LRPPRC MFNG PLCD3 GNGT2 MICU1 REEP1 REG3A ACOT11 GATA1 ALG14 POLR3E ZNF226 CHCHD2 FXYD5 LMTK2 EDC3 KIN KDM8 EIF2A C1orf56 ZNF281 MARVELD3 SH2D3A GBP1 DOHH TEX14 KIF26B NCOR2 CHRNA2 GAB4 CXCR6 ENTR1 PRKCH ATP2A3 PRSS36 KANSL2 MRPL41 OSBPL6 SLC22A11 ZNF133 CHGB RCOR2 SECTM1 MOB3A CD22 SPMAP2 ZNF573 PLA2G5 SENP7 CARD11 TCF7 ASF1A TNNC1 PPP2R1A SHD ACBD3 BOLA3 HNRNPU HEBP1 ADGRG3 EPS8L1 HPCA DKK4 AMHR2 PRMT2IP CAMK1D HSPA14 PRPF40A NPPC AVPR2 PSKH1 CNST ISG20L2 ABCC5 FUS ZNF335 ZC3H15 NOL4L ACAD8 PIKFYVE COMTD1 DRD1 FNDC11 MID1IP1 EPC2 DVL3 CLIP3 RARS1 ZNF77 EP400 VASN ADH6 CLIC3 FABP3 FGFBP3 ZNF559 SCN4A FGF9 CFTR SPDL1 C2orf68 SERPINB13 PRSS22 ZNF43 HYAL1 PRLR TCF4 ZCCHC18 DNMT3B ZNF154 SMAD6 BTBD8 CLN6 DDX42 CATSPER1 MSRB2 TADA3 IFRD1 HERPUD2 SQSTM1 RNASEH2A TTC17 OLIG2 ETV2 CYP4F22 RIMS1 ZNF514 CD2AP EXOC3L2 DMPK ZNF85 UBE2C LARGE2 GNRH1 SLC37A2 EPRS1 DMTN ZNF446 ADCY1 CPLX1 ZNF540 SEC61G RILPL2 KIR2DS1 DDX20 ZSCAN9 FAM163A CACNA1H MFN1 SIX5 MGAT4B SLC17A4 SMPD2 MAP3K19 UPF1 ULBP2 ZNF44 DPH3 PARD3 PNPLA2 DDX39A RUFY3 ARK2C FOSL1 POU2F1 SLC6A5 ZNF470 KLHL23 FBXW2 SNAPIN ZFX TBCE NOP14 NR1H2 CLIC4 RICTOR EBPL SCRT1 TM2D3 QTRT1 NOX1 PGF CDK6 BRWD1 TCF21 SIM2 KLHL21 COL28A1 SLC2A4RG ALG10 BTNL3 ANXA5 UBE2E3 MBIP SMARCC2 DNAJC2 POSTN OTOR NKAIN4 HCRT P2RX6 ZCCHC14 SLC7A1 IER5L KLRD1 HBQ1 PLA2G7 PYDC1 ZNF670 C5orf34 KIF17 TNNI3 UCN AK5 XYLT1 NAAA ENTPD2 ZBTB32 SLFN11 GPX2 ITGA2B RNF19A ADCYAP1 CACNG4 ADRA1D TRAF3 TTC3 ZMPSTE24 NME3 MAZ DRD5 PPIG MPLKIP GNL3L SPATS2 GCLC SERPINA4 ADAM7 HSF2BP CDKN2AIP CIMAP3 CPNE3 CLDN15 IHH TRAPPC11 SPRYD7 PDE3A ZNF486 TXNRD2 ZNF776 RBM7 GDAP1L1 INPP5D MYL11 DRG1 CCDC126 CRH P2RY4 MYO9B IFNAR2 TCF15 MRPL2 ILF2 GLP1R MGA RBM15 C2CD4B ARMC1 GPSM3 G0S2 GGH CEP164 GATAD2B C8orf74 SASH1 PGM2L1 HSD17B1 LRRC49 ADA2 ZBP1 KCNE4 C7 FAM78A TBL1Y HNRNPL VCF1 SMAD5 G2E3 OSBPL9 TSEN54 LAMC1 RC3H2 WT1 SYK MED25 PYCARD DHX34 SSTR5 PNPLA3 VPS45 PALLD GLTP PRAME XPNPEP2 ZNF33B TTC19 GIPR EPHA3 PNLDC1 BMPR1A STARD10 POLA1 MRPL17 FASTK PINK1 CARD14 TGFB1 GRB7 ALDH2 MMADHC PIH1D2 UBXN7 B3GAT1 PACS1 GRIA3 CPN2 H1-8 TYRO3 NUTM1 KRT5 IGFBP7 EDDM3B ATG5 CLPS FKBP3 GBP5 NFATC1 PLK3 TNFSF18 YTHDF3 SP100 VAV2 UBALD1 ART4 SPATA32 FOXM1 BBS10 MLKL ST6GALNAC3 KLHL7 SUPT16H C1R ZNF654 CDHR1 GPR25 PKP3 CACNB1 MTSS2 FLT4 SIGLEC9 CBY2 SLC30A9 PRSS55 GRIK2 GJA8 SAGE1 S1PR3 LRCH4 FOLR3 ZNF14 TGFBRAP1 ZC3H7A COG2 MICOS10 LEAP2 TENT5D ZNF230 ZNF614 KIF12 CNTFR OGFRL1 LARGE1 TOX4 CAMTA1 NALCN DNAL1 TRIM28 C3orf52 CTSS CBX7 EI24 SLC34A2 SAG SSX5 TGM3 SEL1L NFXL1 SPINDOC WNT3A PDK2 BAG6 PROSER1 WDR12 SATB1 MMP19 LRFN5 UBE4B ARID2 NPHP4 PCBP1 CDKN1B MTERF2 PLEKHM2 NXPH3 NAGS IL13 DCAF7 C6 GPBP1L1 PHF20L1 RABIF ATXN2L SMTNL1 DHODH CYBRD1 CCT3 TMEM234 RPS6KB2 SLC5A7 ERC1 TMPRSS2 FRY COL11A2 CLCA1 CREBBP BCCIP TP73 ADGRG2 VGLL1 CYP3A4 SPN LCAT ATOH1 PAGR1 MRPL44 MLPH TRIM40 RPUSD1 KSR1 SLC38A10 TAF1C TSFM NCOA5 CST4 CSGALNACT2 CHST7 UNC5CL CHRND CCL11 LAS1L ZNF623 MEF2B TMEM95 LIMK1 IKZF1 TFDP2 RAD51 FANCG NFATC3 CYP2A6 PJA1 ATOH8 NR6A1 SSRP1 COL21A1 TNIK TCF12 AUTS2 ZNF605 ZNF420 NES WNT9A UVSSA RAB39B KLK7 TAS2R14 SLC9D1 R3HDM2 FCAR METAP1 CSTF1 ZNF711 ZHX2 RHOH ZNF607 BICD1 M6PR PTGER4 SERPINB1 NR2F1 CCNO HMGA1 FPGT ALDH1L2 HDDC3 ERH RHOT1 HNRNPC ODF2 CD28 DDIAS KLK3 OGG1 AHSG ZKSCAN3 SLC35G2 RNF126 VPS26A LSM1 SERPINA6 SLC18A1 MOB1B SLC30A5 PITHD1 GPR135 CEPT1 PPWD1 ABCG5 ATP4A PCLAF BRD10 ING3 TAB1 UBE4A PLPP3 DHX15 PKIG

Column: 41419_2023_5788_MOESM3_ESM.txt--Unnamed_149
Caption: on five independent GBM expression datasets for all the human TFs [33] (Supplementary Table **S2**)  Supplementary Table S2
Genes (773): SIGLEC6 B4GALNT3 KIF4A ZC3H7B MAML2 CMPK1 VSIG2 KAT2A PRX RSPO1 HPN TMCC1 PCDHB10 DDX31 EFS MRTFA SLC39A6 PDK1 ERICH5 OMA1 IRF9 GPR31 MKLN1 ALOX5 VCPKMT IL18 GNAO1 GPD2 ZNF789 ZNF383 PAEP CDK20 ZNF304 RAB3B KLHL31 TRMT13 GPR85 CACNA1I ADAP2 THRA DOT1L PACSIN2 IFNA7 PPP5C SAXO6 RFPL3 CECR2 ZNF701 FOXP1 CNR2 NCR1 UBE2E1 IGSF9B CAP1 AKAP8 TPTE CUL9 FASLG LPCAT3 BTNL2 CCNP MARK4 PRKACA SSTR3 PAX5 NR2E3 ADAP1 ZNF426 ZNF221 ARMCX1 PCDH15 MGAT4B KIF1A CIDEA MID2 SLC6A13 SH3BP1 MKRN1 CD55 SMIM29 KLHL25 GOLGA2 GZMM NDUFAF7 ZNF275 EBI3 ELMO1 DPH6 POGZ GRIA4 PNPLA2 CIDEB VEGFD RTP4 ITIH1 PLIN1 RRH MLN MMP16 CTBP2 HIC2 TMEM37 ELF4 NME4 SOX12 SYMPK KIAA0319L TIMP1 BPGM TMEM184A USF3 CANT1 NKAIN2 SEMA5B USP1 NASP HIP1 PAK1 CALD1 SSH3 ATG14 ASB12 MPO SERF2 TCF7L2 EXOC7 DCN CNPY4 CNRIP1 SLC39A12 RAB6A PLCB4 PACRGL DNAJC12 BSPRY CAMK2B CORO7 IL18RAP ARMH3 FAM3D TAX1BP1 TH ZC3H18 ZNF771 ADIPOQ ASB14 TPD52L2 CLDN3 TYMP PAOX SRPK2 GJB5 ZNF217 MYT1 TGFBR3 CSF2 ZSCAN9 ZNF660 ECT2 CTSA ZNF607 DSC3 RDH5 ZNF99 CFDP1 NKX2-1 TRIM11 HMGB3 CPA2 RHOC TRIM50 RIOK1 TMEM151A PCDH9 GID4 TNRC6C SEMA6A DENND2D MFSD1 GLP2R ENSA NAT14 CCDC91 NCAPH2 RBMS2 LBH ALPI PLK2 IL34 EPYC GFPT1 SPAG9 PSORS1C2 CDHR5 AP3M1 POU4F1 LTB4R2 C2orf69 PLPPR2 ZNF639 SFI1 MED1 PPP2R5E YTHDF1 NDUFA3 FKBP4 CHRM2 POLQ ACAP1 SPAM1 ZNF677 NUP214 CYB5B UBE2J1 SPAG5 WDFY3 HDAC6 TBC1D30 NEK1 FNTB PRM2 HYAL1 CHAMP1 APEX1 IL1R1 ZNF480 COQ10A CEP70 PTPRC KLF1 MEN1 MSH2 OSBP2 STAMBP CBLL2 SEC24C IFNLR1 GRIN1 LDHA CAMKK2 MDGA2 CCL13 MIER3 SALL3 DOCK8 A1BG FOXN3 TMEM222 CCL26 SAE1 UST CSMD3 IGSF21 CLDN19 ZNF517 PATZ1 PIK3AP1 SLITRK1 REV1 TFF2 PCDHA9 C8orf76 BLZF1 ADAMDEC1 GHITM CCNB1 PPP1R17 GRP SH2D3A PTGDR2 KIAA0930 NUP43 GDI2 MLLT10 API5 GXYLT2 JSRP1 NT5DC1 CABP4 WDR47 AMER2 KCTD7 SCUBE3 GIGYF2 CST2 SEC14L3 SHROOM2 POLDIP3 TUG1 RSF1 TAL1 DSN1 UIMC1 GPX5 MYOM3 FGFR3 PLEK2 MRGPRX4 CSDC2 THADA TSPAN6 TMEM181 POU2F2 NUP160 RAX2 CTBS ARID5B STEAP3 CIRBP GPX7 COPB2 ZNF589 EPHB3 FCER2 CNNM3 CRCP NKAIN1 TAS2R10 TSR1 TMEM147 ORC6 CRP CEP57L1 ACVR2B FBXL16 TRAPPC8 CCKAR PRSS33 MAP4 COL5A2 KLK13 SLC52A3 SEBOX RAF1 MGRN1 WDR83 UGGT1 KLK15 TFIP11 RSPH6A SLC7A1 ZNF184 PCBP4 SLC6A9 DRP2 SERPINA11 ZNF287 TIMM8A GSDMA NEK4 POLE3 NKRF PMP2 BEST4 CFHR5 H1-7 KMT5B ARAP2 MAP4K1 SPIRE1 ELOC KRT2 DENND5B SH3GL1 TOX3 BSND DNAJC17 ORC3 PCDHGC5 RAB42 NRAS ATP8B2 CDX1 NCLN HTRA2 SATB2 ATAT1 FLII AVPR1A TMEM86B F13A1 RND3 TGM3 BORCS6 CLTCL1 ZNF785 CDKL2 RAB40A CYFIP2 DMTF1 ZXDB MTMR4 SLC27A2 SLC34A3 PLAAT3 ARMC8 WDHD1 ALDH4A1 TMEM259 RBM22 RBIS ZFP3 TM7SF2 KIF22 STIP1 CLEC4F DDX46 SYT9 OSMR ACACB LTA4H LRRC75A CIITA DDX50 SHC2 PAXX TNNC1 KRTAP1-3 CFAP410 BCAS2 MLLT6 ICOSLG SPAAR DDIAS NXPH1 TNR SIN3A TAF1B ITGAM CEACAM1 CNOT3 PPAN COMTD1 LEFTY1 FMOD RBM38 SERPINB1 SCG3 TAPBP KLHL17 CXCL12 ABCA3 ZNF703 AGPS GOLGA3 BLNK TM4SF5 NEU3 IKBIP MBIP ING4 SLC9A9 RPS6KB1 SP2 CIDEC EZH2 HOXB5 ITGA2B PLA2G2D SEC24A GBP1 PNPLA6 ZNF624 ELMOD2 GNRH2 NXPE1 NRDC HDAC11 C22orf31 FKBP14 ZNF250 SEMA6C TIA1 MYL10 PCDHA10 BCL11B EPN3 CDK6 LMO2 DTNB KRT6A ATP4A ANO2 LHX1 ZNF148 OSBPL7 PARL MTMR1 NIPBL LRIG3 NCAPH DENND11 VWA7 TEX10 ZBTB26 ERBB4 IFT81 TEKT5 RTN4R ZBTB32 CLCNKB NLRP1 NUDT21 CCDC85A FBXO17 FAM174C PGBDF BCHE TOMM40 ORMDL2 CLK1 SFXN2 TUBB1 TRMT2A ITGA7 DLX4 ASB16 USP45 SLC38A3 CYP11A1 PHOX2A MYOZ3 MEGF8 NDFIP1 ZBTB40 G2E3 SH2D2A FGFR4 ELSPBP1 TMC4 TRMT61A ZNF296 MTNR1B ADRA2B MSH3 R3HDM1 BCAT1 TRAP1 COL4A2 FAM20A ZDHHC7 CSF1 ZNF70 PKNOX2 STARD10 TRIM24 TRPA1 ADGRG3 SERPINE1 AIMP2 ZKSCAN5 GRIK3 GUCA1B KCNJ4 EIF5B NOX3 SYNCRIP FGF6 CASKIN2 MGAT2 LCA5 HAUS2 ZBTB43 ASCL3 NLGN1 MR1 HNRNPM KRT32 DPEP1 FGD1 MAP3K5 ABRA ARL5A GCNT2 SLC37A1 COPE FAM76B PPDPF CACNG4 PPP1R9A BRAP KDM6A UBE2T BBOF1 NFKBIB ZNF784 VAPB TMEM190 KIFC3 HAPLN3 TANC1 RIMS4 EIF4A1 TNFAIP3 EEF1D U2AF2 PIPOX FCER1G FXN NR1H2 CHST9 PPP1R3B NOM1 FCN2 HOXB9 ZKSCAN7 AUH VIM NR3C1 SOX1 GYS1 GK2 GLYAT OR10C1 RCAN2 ANKRD6 CARMIL2 SH2D1A SERINC2 PPFIA1 NSD3 SKP2 NELFA SETD2 TUT4 KCNJ12 ETV2 ESPL1 ATP23 RABGAP1 PAAF1 AVPR2 ODF2 DYRK1B FAM131A AP2B1 AMER3 MROH7 RELB CELF6 SLC5A5 ZNF155 RNF44 HNRNPU FOSB GABRG1 DPF3 TAF5L MLC1 SUFU SLC6A4 UAP1 ZNF43 SRSF4 HHLA1 RFX3 GCFC2 UBA5 ALOX12B KDM2A CHRND SLC1A7 WWTR1 FGF3 SPDEF ALLC TGM7 PADI1 RPL22L1 ZNF562 ZNF180 KCNJ1 CRX GLYR1 ID4 APOA1 RMND5A PPOX RNASE3 DMXL1 BRD3OS C5AR1 ADGRG2 RWDD3 MC4R PFAS ZNF615 RANGAP1 GADD45G ZBTB46 ATP1B2 ING1 ZSCAN21 DNAJC24 ATP2A1 FAT2 DRD1 ZNF232 MYOF DUX1 GCKR RBBP6 PHYHIP MRFAP1 PDE8B LBR UTP3 ZSCAN26 LIPF GATD1 FAT3 CFTR ZCCHC12 WDR37 ALG9 HRH4 GPR63 BDP1 SF3B1 COA7 EEF2K BARHL1 ERH LILRA4 SPMIP5 LGALS1 VPS11 DLGAP5 KLHL35 ZNF141 OLFM1 GARRE1 SERPINA6 PRSS36 SKIDA1 TNFSF11 PNISR CDC73 SH3GL2 ZNF443 HNF4A GRINA RPRD1A USF2 SIX5 CYP2A7 RASA3 NLRP3 GOLM2 ZNF260 ZNF551 TPGS1 RNASEH1 ZCCHC7 ZNF343 RPS13 GNL3L ARVCF KCNE3 PPP1R15A TBP S100A6 TMEM219 TMEM267 LFNG SFT2D2 CDSN NOTCH2 MRPL4 RTN3 CDK16 BASP1 RPP14

Column: 41419_2023_5788_MOESM3_ESM.txt--Unnamed_150
Caption: on five independent GBM expression datasets for all the human TFs [33] (Supplementary Table **S2**)  Supplementary Table S2
Genes (770): ZSCAN9 IBSP CLASP1 SNAP25 ASNS CD28 MAML2 MCM9 LARP1 KLHL40 CLNS1A NFATC3 GPX3 PADI3 AADAT PARD6B ORC4 ECSIT ZNF281 MAP1S A2M CYTH4 TMEM147 LYL1 NMI ARMC1 NRL LRRC18 SCAMP4 GRB7 CFI CYP2E1 SLC38A10 SIDT1 TOR1B CPSF1 CHORDC1 RAD17 YOD1 NOX5 CIMIP4 ELOC CIZ1 FAM193A NEDD4 SIGLEC7 GZF1 SCAPER ADRB3 ZNF585A SLC5A1 SPRY4 TXN SMC5 TMEM182 ZNF562 VWCE NPAS1 MEPE ANGPTL4 BLK SLC28A3 ZNF266 TMEM273 SLC25A36 CYP46A1 SPIC VGLL2 UBOX5 PHF11 RAB5B PDZD7 KLHL20 ZNF34 PADI1 CLIC4 GPX5 JADE3 IPO5 ITGA2B RUNX2 FPR1 FMO3 ZNF334 SLC28A2 MESP2 SPAST CNTROB COL11A2 ZNF177 SKIC3 SS18L1 AFDN HSPA12B SMNDC1 GPC6 ESPNL GSTA4 ACTA2 IGF2BP3 TTC27 PRPF4 PARP12 CEND1 DSC1 PHF21A ELP1 ZNRF4 AMPH CRCP ZNF14 DKK4 SERTM1 APH1A EFNB3 PAEP SH3BGRL DUSP28 SLITRK1 CNGB3 SLC14A2 NR1I2 BRSK1 KCNQ4 ALPK1 TNFRSF19 LILRA4 THAP2 SSTR4 CENPE TGIF1 PTGER1 MTCH1 ZNF205 ANKRD60 MGRN1 CYP2S1 SLC8A1 SYNE1 GRB14 ASGR2 TRAIP MAPK8 IFNAR2 CEACAM21 XRCC4 AVPR1B OMP SPSB1 TMEM234 PTGR3 KNTC1 PLEKHB2 STMN4 CTSG FBXO27 SCARB1 NAALADL1 TRIM31 CBX3 NUP214 SLC41A1 PABPC1L NUBP1 DISC1 ANKRD18A OR10J1 IL4 ATG4B HUNK FBXL19 HRH3 AGXT GKN1 TP53BP2 TRIP12 PSMC3IP ITGB2 ALPI SIX4 ITGA8 KRT34 DMBT1 NALF2 PRKCD FAT3 TUB CAPN12 CALCA CELA2A AKAP6 PAPPA2 BAIAP2 PCF11 S100A10 SYDE1 SESN2 ZZEF1 POP4 NKTR KCNK12 LCN1 PCLO CHRM2 PAXBP1 FBLN7 ZNF91 DLG2 TCF7L2 FCF1 TMEM150A S100A11 CDC42EP5 ADISSP CRCT1 SOX2 MPP7 HMBOX1 KHDC4 IKBKE TMEM207 TCAP ARHGAP35 NCR2 ZNF784 TIMM8A PCBP1 TJP1 GPM6A ZNF766 S100A13 SZRD1 BRCA1 APCS DLL1 COL4A1 NQO2 ZNF451 FUCA2 TESK2 THUMPD1 OPTC ZBTB7A C19orf53 GPBP1L1 ZNF92 UCN2 ARHGAP45 PCDH1 FABP4 CCL1 CHRNA4 TSG101 CPA2 NR2C2 IRF6 HLA-DOA RNPEPL1 JMJD1C APC2 HLA-DQB2 RBM39 HPCA SCAI CSNK1G3 NPR3 MRPL55 IL3RA PRKD1 ZMIZ1 BAG5 HABP4 MRM2 KCNC2 USF2 SLC26A1 NCAPD3 ZBED4 PLCL1 A4GNT EFHC2 C3orf70 ZNF655 SAP130 VPS53 ARPP19 IL36RN ZFR AMY2B VIPR2 SERPINB13 SLC22A7 SLC44A1 PCDH9 CLK2 KLHL24 ZFP30 SLC19A1 PLEKHA1 ERCC5 CCDC85A GCM1 DIS3 NEUROG2 CBS DDX5 EPO SETX PNPLA2 AGAP2 ZSCAN10 CYB5D1 GFOD2 NLRC4 DSE ZNF660 TRPM1 STX18 XPO7 KMT2A RHPN1 EPS15L1 RBM5 B3GAT3 PHF14 LBX1 NKRF PABIR3 TMPRSS2 POLR3A FUBP3 CXCR3 MINK1 OCIAD2 KLK11 GPX4 PTGDS ELN HDAC4 SYT11 ZNF319 ZNF747 HRK MGAT5B AOC2 ZNF830 PCDHGC3 SLC12A3 GPR68 ACSL1 KIAA0319L SACM1L NDUFV2 CCDC136 MCUB DUX1 RPS20 PRPF6 ZNF670 ZNF721 SEPHS1 PPIE PGAP3 ZDHHC22 NUMA1 DICER1 EHMT2 ALDOA EPG5 RPL36 SLC39A13 GRAP2 SGF29 ZC3H12B DROSHA SNRPF EN2 RITA1 ELK3 RIPPLY2 SIT1 TPP2 SERPINB7 NBPF3 ABHD2 ATE1 SLC10A1 GRID2 ZBTB35 HTR4 ZNF202 SNW1 DDX25 ZNF696 FKBP1A CLPX PNMA8A GNRH2 CD1D ODAD3 SH2D6 ARF4 GPRASP3 SMIM19 FANCM CRELD1 PPY ZNF124 COX5B EXO5 RGS10 ELAC1 SCAF1 MLLT1 TMOD4 SPRED2 LIG1 MPDZ DDRGK1 SLC39A5 SLC15A4 CASP8AP2 ENTREP3 MVB12A EIF2AK1 SETD3 ABCB10 RASGEF1A CHAMP1 GARIN4 RET DEK HNRNPA1 AKNAD1 SENP7 SPPL2B IL12A KLK3 MAPK14 DSCAML1 ZNF462 CSF3 KLK2 HYOU1 NLRP3 TRAT1 PHACTR3 ZNF136 DIRAS1 MGAT3 FAM13C CCDC9B SPINK1 SLC10A2 PEAR1 FMO4 MYADML2 C22orf31 ERN1 ZNF800 ZFP64 LENG8 SH2D3A MTURN CFAP410 WDR3 ZNF703 RNASEL TMEM190 GRM8 CLDN14 TMEM102 NUB1 DHX33 ZNF160 ZSCAN2 ATXN3L AIF1 TRPV5 CRIPT NXT1 CYP4A11 ALDH8A1 ZSCAN16 TMA16 PRRG2 LGALS1 ASXL3 DHX30 C20orf204 ATP5MC2 CRYBG2 RASL11B GAD2 IBTK FAM181B CDCA5 PLCB4 PES1 CSF2 FRRS1L SPTBN5 CEACAM19 MYOD1 CLPB POFUT2 ADAMTS19 C4BPB NDST4 RPS6KA4 CALD1 FOXC2 BMP10 TMED3 SLITRK5 PRELID2 BCAS3 TNXB ZNF512 PGLYRP3 MAZ KLHL12 BRIX1 DES ALKBH4 KPNA5 ELMO2 DTX4 UPF3B SEMA6B INTS8 CCL16 KPNA3 CYP11B1 POLRMT ZNF74 OLIG1 PPP1R12A ADAM8 ZNF524 CTSC TREML2 TMEM217 CSPG5 ARHGDIA SNX15 AWAT1 EPHB6 RNF39 SMG1 IL6R RBL2 PKN2 SIGLEC9 RASD2 TFAP4 SARS2 JSRP1 NME6 EMP3 SAMHD1 HEXD CYTH3 GART ADORA2A ZC3H12C MYH13 ANG PRKAB2 CA11 MMAA FAT2 PSMA2 MARCKSL1 ZNF343 KRT5 PTGER3 SULT1C4 SHOX2 ZFHX4 GPR32 RYK ZNF32 LONRF3 POC1B SOCS1 VCPKMT TSSK3 RUFY3 E2F7 BRWD1 LAMA2 CDH11 ZNF805 PLXDC2 MUS81 EPS8L1 SOFU1 PRM1 DNM3 RBBP8 SPMAP2 BTF3L4 ECHDC2 GPLD1 EWSR1 NOTCH3 ZNF789 ZFHX2 CELA2B PTPRZ1 CLDN1 MACO1 TNRC6A BMPR2 IVNS1ABP LAMB1 ARHGAP18 RCE1 MISP MAP3K14 COA5 MICU1 MLF2 KLK7 H1-7 DNAJC8 KRTAP4-1 ZFAND3 TTLL9 GCM2 POU3F3 OLFM2 BTNL3 PNKP MAOB CRHR1 ENHO ZNF93 TOB2 SPDEF C1orf105 VDR SLC7A4 ASB13 PRDM11 FHL1 ATOSA ZFP1 HDAC5 PDCD1 CDC23 COPG1 SYMPK BFAR TENT2 GABRG1 UTP14A ITGAV TGS1 BEND6 CHRM4 RNF168 SSX1 CLGN CYP27C1 VWF EIF4E2 GPR31 C2CD3 LHB ZNF688 GRM2 BNC2 TGM7 ATAD3C SLC43A1 PPM1B RBM7 TNS1 SLC6A2 FAM111A NVL ALOX15B PMS1 MUC2 LINS1 CCT5 PEX3 CIC SLC7A2 KLHL23 JAK3 FOXN4 SDR39U1 S1PR4 KIF20A TUBGCP2 SFT2D3 CTSE AZU1 GRIN2D CTBP2 SPRYD7 TNFAIP6 ZBTB21 KDM6A MORC3 PRRC2C COA7 DYRK1B RSBN1 HMGN5 PGBD1 DAPK3 LSM7 RDH10 SLC16A7 KLHL28 POGZ OVOL1 SLC6A4 SOX9 CEP104 RCC2 MID1IP1 GOLGB1 ZNF644 SLC2A4 PIK3CD SYVN1 UBR7 TRAF7 FLOT2 ATP1B2 TMT1B FES INTS9 RAB11B LCAT HABP2 OLFML2A NRAP ZNF684 CARM1 PHF2 ZNF384 NPR2 TRIM49 CNR2 PRPF40A ANKRD2 TLN1 GALNT13 DYNC2LI1 RPN1 ACSM1 MAFK TRPM3 SELENOM KLK1 RADX ESYT1 FAM114A2 IL6 TSEN15 ZNF302 MYOF COL1A1 PDILT
